Paper: PMC2395253
Gene lists read by software from the paper's tables and supplementary files (Rummagene). Names were converted to human gene symbols, whatever the organism studied; row order is not kept.

Column: gb-2008-9-1-r14.nxml--Gene_symbol
Caption: obese and non-obese subjects and the BMI of these subjects (Figure 6 and Table **2**)  Significant correlations between BMI and expression profiles of genes annotated with themes composing the GO Biological Process interaction modules in obese WATEBI2PTPRCCTSSAPH1ACSF2RBLCP2CD247DNAJA1DCBLD2MAP4K4HIF1AMAP4K5SGK3DSTPDIA5ETS1CNTNAP1IFI30ARPC1BPHKA2INSRDAPK2CRATEIF2S3SLC27A3SIVA1RPL28RPS12RPL35RPS2MRPL2ATPIF1ADORA1MRPS18CACADSRPS21NDUFA1EEF1DLIPECOX17PLINEIF3S12MRPL43PPAP2BEIF5DAPRPL36ALRPL24ACOT4PHKA1RPL35A
Genes (51): DCBLD2, NDUFA1, MAP4K4, RPL24, RPS2, ACOT4, RPL28, CRAT, ETS1, PHKA2, PHKA1, IFI30, APH1A, PLIN1, SLC27A3, ADORA1, RPL36AL, SIVA1, PDIA5, HIF1A, LIPE, LCP2, ARPC1B, DNAJA1, PTPRC, DAPK2, CTSS, CNTNAP1, RPL35, CD247, EEF1D, SGK3, PLPP3, RPS12, INSR, EIF5, MRPL2, EIF2S3, RPL35A, EIF3K, CSF2RB, DAP, MAP4K5, RPS21, COX17, GPR183, MRPS18C, MRPL43, ACADS, DST, ATP5IF1
